Paper: PMC11271787
Gene lists read by software from the paper's tables and supplementary files (Rummagene). Names were converted to human gene symbols, whatever the organism studied; row order is not kept.

Column: WJGO-16-3097.nxml-Table_1-Gene; WJGO-16-3097.nxml-Table_2-Gene
Genes (5): ME1, PC, SDC2, SOX9, VCAN
